Paper: PMC4673180
Gene lists read by software from the paper's tables and supplementary files (Rummagene). Names were converted to human gene symbols, whatever the organism studied; row order is not kept.

Column: oncotarget-06-22526.nxml--Underexpressed
Caption: between the most frequent short survival patients (ST) and those that survive longer than **3**  Differentially expressed (FDR < 0.05) genes between short-term survivors and long-term survivors tumor centers (upper panel), or between short-term survivors and long-term survivors peritumor areas (lower panel)gene nameHLA-BHOXC10HOXD10H19CA3PDGFRATMSB15AINSM1BCAR3C17orf28LUMSLC10A4
Genes (9): TTC32, EDIL3, ELOVL1, ICOSLG, CNP, ADARB2, CDC42EP1, ENPP2, PADI2

Column: oncotarget-06-22526.nxml--Overexpressed
Genes (20): STAC2, LMTK3, COL4A1, TMT1B, SOCS2, PGM2L1, COL4A2, CXCL14, LRRC55, ADGRL2, TOP2A, IDUA, ARC, LOC389831, RGS12, SLCO2A1, NID1, EPHA4, TGFBI, LSM6

Column: oncotarget-06-22526.nxml--Unnamed_4
Genes (11): HOXD10, HID1, TMSB15A, LUM, PDGFRA, CA3, INSM1, HLA-B, BCAR3, SLC10A4, HOXC10
